Paper: PMC13690741
Source: Rummagene, which extracts columns of genes from supplementary tables. Genes are given as human symbols even where the study used another organism, and not in the table's order.

Column: 41467_2026_77729_MOESM2_ESM.pdf-1-S15
Genes (8): RPS16 RPS17 RPS18 RPS19 RPS20 RPS21 RPS23 RPS24
